Paper: PMC13338967
Source: Rummagene, which extracts columns of genes from supplementary tables. Genes are given as human symbols even where the study used another organism, and not in the table's order.

Column: JCV2-9999-e70129-s002.xlsx-Table_S10-Unnamed_0
Genes (287): ABCB9 ABT1 ACTR5 ADGRB3 ADM5 AMBRA1 AP3B2 ARHGAP1 ARL6IP4 AS3MT ATG13 ATP2A2 ATXN7 B9D1 BANK1 BCL2L12 BORCS7 BRD2 BTN1A1 BTN2A1 BTN2A2 BTN3A1 BTN3A2 C12orf76 C2orf69 CA8 CACNA1C CACNA1I CACNB2 CALN1 CDIP1 CDK2AP1 CENPM CHRM4 CHRNA3 CHRNB4 CILP2 CISD2 CKAP5 CNNM2 CNTN4 COQ10B CORO7 CORO7-PAM16 CPEB1 CPT1C CRHR1 CSMD1 CSTPP1 CUL9 CXXC5 CYP17A1 CYP2D6 DGKI DGKZ DLX1 DNAJA3 DNAJC19 DND1 DPP4 DPYD DRC3 EGR1 EMB EPN2 ERBB4 ESAM ETF1 F2 FAM216A FBXL17 FES FIMP1 FOXP1 FTCDNL1 FURIN FXR1 GATAD2A GIGYF2 GPN3 GRM3 H1-1 H1-2 H1-4 H1-5 H1-6 H2AC11 H2AC13 H2AC6 H2BC11 H2BC12 H2BC13 H2BC15 H2BC4 H2BC5 H3C12 H4C11 H4C3 HAPLN4 HARBI1 HARS1 HARS2 HCN1 HFE HIRIP3 HLA-DMA HLA-DMB HMOX2 HSPA1A HSPA1B HSPA1L HSPD1 HSPE1 HSPE1-MOB4 HYKK IFT81 IGSF9B IMMP2L INO80E IP6K3 IREB2 IRF3 ITIH3 ITIH4 KANSL1 KCNG2 KCNJ13 KCTD10 KCTD13 KIAA1549 KMT5A LIN28B LRP4 LSM2 MAD1L1 MAIP1 MAN2A2 MAPK7 MAPT MAU2 MDK MFAP4 MLN MMAB MMP16 MOB4 MON1A MPHOSPH9 MRM2 MRPS30 MSRA MST1R MTRFR MUSTN1 MVK MYO1H NAGA NCAN NDUFA13 NDUFA2 NDUFA6 NEU1 NGEF NGF NKAPL NMRAL1 NRBP2 NRGN NSF NT5C2 NUDT1 OGFOD2 OPCML OR2B2 OR2B6 PAX5 PBX4 PCCB PCDHA1 PCDHA10 PCDHA11 PCDHA12 PCDHA13 PCDHA2 PCDHA3 PCDHA4 PCDHA5 PCDHA6 PCDHA7 PCDHA8 PCDHA9 PCDHAC1 PCDHAC2 PGBD1 PHETA2 PITPNM2 PLCB2 PLCL2 POM121L2 PPP1R13B PPP1R16B PRMT1 PRRG2 PSMD6 PTN RBM6 RERE RFTN2 RPS17 RRAS SATB2 SBNO1 SCAF1 SEPTIN3 SF3B1 SFMBT1 SHISA8 SIRPB1 SLC17A1 SLC17A3 SLC44A4 SLC45A1 SLC9B1 SLCO6A1 SMDT1 SMG6 SNAP91 SNORC SNX8 SPATS2L SPPL2C SREBF1 SREBF2 SRF SRPK2 STH STIMATE STIMATE-MUSTN1 SUGP1 TAOK2 TBC1D15 TBC1D5 TCF20 TCF4 THOC7 TM6SF2 TMEM219 TNFRSF13C TNXB TOM1L2 TRIM38 TSNARE1 TSSK6 TTC7B TXNRD1 TYW5 UBE2D3 UBE3B VARS1 VRK2 VSIG2 WBP2NL WDR55 WNT3 XRCC3 YJEFN3 ZCCHC7 ZEB2 ZFYVE21 ZKSCAN3 ZKSCAN4 ZKSCAN8 ZMAT2 ZNF165 ZNF184 ZNF322 ZNF365 ZNF391 ZNF408 ZNF536 ZNF638 ZSCAN12 ZSCAN16 ZSCAN23 ZSCAN31 ZSCAN9 ZSWIM6

Column: JCV2-9999-e70129-s002.xlsx-Table_S10-Unnamed_9
Genes (304): ABCB9 ABT1 ACTR5 ADGRB3 ADM5 AMBRA1 AP3B2 ARHGAP1 ARL6IP4 AS3MT ATG13 ATP2A2 ATXN7 B9D1 BANK1 BCL2L12 BORCS7 BRD2 BTN1A1 BTN2A1 BTN2A2 BTN3A1 BTN3A2 C12orf76 C2orf69 CA8 CACNA1C CACNA1I CACNB2 CALN1 CCDC39 CDIP1 CDK2AP1 CENPM CHRM4 CHRNA3 CHRNB4 CILP2 CISD2 CKAP5 CNNM2 CNTN4 COQ10B CORO7 CORO7-PAM16 CPEB1 CPT1C CRHR1 CSMD1 CSTPP1 CUL9 CXXC5 CYP17A1 CYP2D6 DGKI DGKZ DLX1 DNAJA3 DNAJC19 DND1 DPP4 DPYD DRC3 EGR1 EMB EPN2 ERBB4 ESAM ETF1 F2 FAM216A FBXL17 FES FIMP1 FOXP1 FTCDNL1 FURIN FXR1 GATAD2A GIGYF2 GPN3 GRM3 H1-1 H1-2 H1-4 H1-5 H1-6 H2AC11 H2AC13 H2AC14 H2AC15 H2AC16 H2AC17 H2AC4 H2AC6 H2BC11 H2BC12 H2BC13 H2BC14 H2BC15 H2BC17 H2BC3 H2BC5 H3C1 H3C10 H3C11 H3C12 H3C2 H3C3 H4C1 H4C11 H4C12 H4C13 H4C2 H4C3 H4C9 HAPLN4 HARBI1 HARS1 HARS2 HCN1 HFE HIRIP3 HLA-DMA HLA-DMB HMOX2 HSPA1A HSPA1B HSPA1L HSPD1 HSPE1 HSPE1-MOB4 HYKK IFT81 IGSF9B IMMP2L INO80E IP6K3 IREB2 IRF3 ITIH3 ITIH4 KANSL1 KCNG2 KCNJ13 KCTD10 KCTD13 KIAA1549 KMT5A LIN28B LRP4 LSM2 MAD1L1 MAN2A2 MAPK7 MAPT MAU2 MDK MFAP4 MLN MMAB MMP16 MOB4 MON1A MPHOSPH9 MRM2 MRPS30 MSRA MST1R MTRFR MUSTN1 MVK MYO1H NAGA NCAN NDUFA13 NDUFA2 NDUFA6 NEU1 NGEF NGF NKAPL NMRAL1 NRBP2 NRGN NSF NT5C2 NUDT1 OGFOD2 OPCML OR2B2 OR2B6 PAX5 PBX4 PCCB PCDHA1 PCDHA10 PCDHA11 PCDHA12 PCDHA13 PCDHA2 PCDHA3 PCDHA4 PCDHA5 PCDHA6 PCDHA7 PCDHA8 PCDHA9 PCDHAC1 PCDHAC2 PGBD1 PHETA2 PITPNM2 PLCB2 PLCL2 POM121L2 PPP1R13B PPP1R16B PRMT1 PRRG2 PSMD6 PTN RBM6 RERE RFTN2 RPS17 RRAS SATB2 SBNO1 SCAF1 SEPTIN3 SF3B1 SFMBT1 SHISA8 SIRPB1 SLC17A1 SLC17A3 SLC44A4 SLC45A1 SLC9B1 SLCO6A1 SMDT1 SMG6 SNAP91 SNORC SNX8 SPATS2L SPPL2C SREBF1 SREBF2 SRF SRPK2 STH STIMATE STIMATE-MUSTN1 SUGP1 TAOK2 TBC1D15 TBC1D5 TCF20 TCF4 THOC7 TM6SF2 TMEM219 TNFRSF13C TNXB TOM1L2 TRIM38 TSNARE1 TSSK6 TTC7B TXNRD1 TYW5 UBE2D3 UBE3B VARS1 VRK2 VSIG2 WBP2NL WDR55 WNT3 XRCC3 YJEFN3 ZCCHC7 ZEB2 ZFYVE21 ZKSCAN3 ZKSCAN4 ZKSCAN8 ZMAT2 ZNF165 ZNF184 ZNF322 ZNF365 ZNF391 ZNF408 ZNF536 ZNF638 ZSCAN12 ZSCAN16 ZSCAN23 ZSCAN31 ZSCAN9 ZSWIM6

Column: JCV2-9999-e70129-s002.xlsx-Table_S12-Unnamed_0
Genes (54): ADCY2 ADD3 ADRM1 ASB16 ATXN7L3 B3GLCT BNC1 BTBD1 BTBD18 C15orf40 CADM2 CTNND1 CTTNBP2 DOCK2 FADS1 FADS2 FEN1 GRINA HDAC5 HDGFL3 HOMER2 HROB INSYN2B KCNS1 MAD1L1 MED19 MSRA NCAN OSBPL2 PACS1 PALM2AKAP2 PARP10 PI3 PLCG1 PLEC RBPJL RHEBL1 SEMG1 SEMG2 SLPI SPATC1 SSBP2 STARD9 STK4 TM6SF1 TMEM258 TMUB2 TMX2 TRANK1 UBTF WFDC12 WFDC5 XPNPEP1 ZHX3

Column: JCV2-9999-e70129-s002.xlsx-Table_S12-Unnamed_9
Genes (55): ADCY2 ADD3 ADRM1 ASB16 ATXN7L3 B3GLCT BNC1 BTBD1 BTBD18 C15orf40 CADM2 CTNND1 CTTNBP2 DOCK2 EPPK1 FADS1 FADS2 FEN1 GRINA HDAC5 HDGFL3 HOMER2 HROB INSYN2B KCNS1 MAD1L1 MED19 MSRA NCAN OSBPL2 PACS1 PALM2AKAP2 PARP10 PI3 PLCG1 PLEC RBPJL RHEBL1 SEMG1 SEMG2 SLPI SPATC1 SSBP2 STARD9 STK4 TM6SF1 TMEM258 TMUB2 TMX2 TRANK1 UBTF WFDC12 WFDC5 XPNPEP1 ZHX3

Column: JCV2-9999-e70129-s002.xlsx-Table_S14-Unnamed_0; JCV2-9999-e70129-s002.xlsx-Table_S14-Unnamed_9
Genes (40): AMBRA1 ARHGAP1 ATG13 B3GLCT BDNF CD14 CHRM4 CTTNBP2 DGKZ DIRAS1 DND1 F2 FES FOXP1 FURIN HARBI1 HARS1 HARS2 IK MAD1L1 MDK MRM2 MSRA NDUFA2 NUDT1 PCDHA1 PCDHA2 PCDHA3 PCDHA4 PCDHA5 PCDHA6 PCDHA7 PDF SLC39A3 SRPK2 SRRM1 TMED6 WDR55 ZMAT2 ZNF408

Column: JCV2-9999-e70129-s002.xlsx-Table_S16-Unnamed_0
Genes (26): ARTN CADM2 CALN1 CDH8 COL19A1 DCC GNAI2 HSPA1B HSPA1L IP6K3 ITPR3 KDM4A KMT2D LSM2 LSM6 MEF2C NKX2-4 PTPRF REELD1 RHEBL1 ST3GAL3 TCF12 TMEM161B TSPAN4 UQCC2 XRN2

Column: JCV2-9999-e70129-s002.xlsx-Table_S16-Unnamed_9
Genes (26): ARTN CADM2 CALN1 CDH8 COL19A1 DCC GNAI2 HSPA1B HSPA1L IP6K3 ITPR3 KDM4A KMT2D LSM2 LSM6 MEF2C NKX2-4 PTPRF RFLNA RHEBL1 ST3GAL3 TCF12 TMEM161B TSPAN4 UQCC2 XRN2

Column: JCV2-9999-e70129-s002.xlsx-Table_S17-Unnamed_0
Genes (35): AMT ARIH2 BSN C3orf62 CADM1 CCDC71 CELSR3 CIMIP7 COL7A1 DALRD3 IHO1 IMPDH2 IP6K2 KLHDC8B LAMB2 MST1 NCKIPSD NDUFAF3 NEFH NICN1 P4HTM PRKAR2A QARS1 QRICH1 RFPL1 RNF123 SLC25A20 SLC26A6 TMEM89 TRAIP UCN2 UQCRC1 USP19 USP4 ZNF804A

Column: JCV2-9999-e70129-s002.xlsx-Table_S17-Unnamed_9
Genes (34): AMT ARIH2 BSN C3orf62 CADM1 CCDC71 CELSR3 CIMIP7 COL7A1 DALRD3 IHO1 IMPDH2 IP6K2 KLHDC8B LAMB2 MST1 NCKIPSD NDUFAF3 NEFH NICN1 P4HTM PRKAR2A QRICH1 RFPL1 RNF123 SLC25A20 SLC26A6 TMEM89 TRAIP UCN2 UQCRC1 USP19 USP4 ZNF804A

Column: JCV2-9999-e70129-s002.xlsx-Table_S19-Unnamed_0; JCV2-9999-e70129-s002.xlsx-Table_S19-Unnamed_9
Genes (5): MACROD2 NKX2-4 NTM RP1L1 XRN2
